Source: Rummagene, which extracts columns of genes from supplementary tables. Genes are given as human symbols even where the study used another organism, and not in the table's order.

Genes (5): HERC2, MC1R, SLC24A5, TYR, VDR
Column: biology-14-01402.nxml-Table_1-Gene

Genes (5): CLCN7, OCA2, SLC24A5, SLC45A2, TPCN2
Column: biology-14-01402.nxml-Table_2-Membrane_Proteins

Paper: PMC12561912
